Gene lists read by software from the paper's tables and supplementary files (Rummagene). Names were converted to human gene symbols, whatever the organism studied; row order is not kept.

Genes (1375): THPO, LTB4R2, NCK2, INSL5, CSF3, LCP2, MICA, EDNRA, TNFRSF4, DEFB115, HTR3A, DEFA3, VGF, NOS2, TNFSF9, SEMA6D, HLA-DQA1, EED, CDC42, MLNR, CD79A, SEMA3D, PIK3R5, ESRRA, CRABP1, LHCGR, SPAG11B, IL12B, PSMC3, CD86, ITGAV, KIR2DL1, RXFP2, MAP2K2, FGF9, RORB, OBP2B, HGF, PDIA3, IL37, CALR, SYTL1, LCN12, ANGPTL6, IGF2R, WNT5A, IFNA2, RETNLB, C3AR1, ROBO1, ANGPT1, CCL28, MC2R, IL2RG, PDGFA, AVP, ANGPT4, LIF, LRSAM1, CREB1, POMC, IL10, SLC40A1, ANGPTL4, AVPR1B, RBP2, PDYN, NR1I3, PGLYRP1, IL36G, MX2, BIRC5, SYK, SCTR, PIK3CB, S100A12, CRHR2, LOC102724971, PAK6, KLRC2, UCN3, NCOR2, CYLD, CXCR1, KIR2DS4, ULBP1, MAPK1, FGF8, COLEC10, GCGR, IFNA13, ORM2, FCGR3A, TPT1, PMP2, IL5RA, GALR2, EGF, CALCA, GHRHR, IL36B, TEK, LANCL1, SCG2, VIM, CD244, PDIA2, HDGF, JUND, VIP, PRKCQ, CBLC, NR2F6, XCL1, MLN, FOS, KLRC3, IFNAR1, CTF1, PRKCA, IL22RA2, NR2F1, TXK, CXCL12, RNASE3, DEFB121, CCR4, ZYX, DEFB107A, TRIM27, CD28, PCSK1, APOBEC3F, GPHB5, IGF1R, CXCR2, PDGFB, GRK2, MAP2K1, CSF2RB, HLA-DRB4, NODAL, DKK1, HMOX1, PTH, CRLF1, CXCL17, FIGNL2, KL, ACTA1, TLR3, EIF2AK2, DEFB104A, NMBR, PSMD6, IKBKG, NFKBIE, IL15RA, IL17RD, PI3, ESR1, NFATC4, CMTM2, PGF, ANGPTL3, STAT1, SBDS, MPO, GREM1, HAMP, FGFR3, CRIPTO3, SLPI, S100A7A, GLP1R, IL1R1, PSPN, TINAGL1, NFKBIB, FGF22, PSMB8, PLXNA2, PTGER2, SEM1, AMH, IL27, SOCS3, PRLH, IL1RAP, TNFSF4, BCL10, NFKBIZ, REG1A, CHGB, TLR2, FGF10, IL18R1, INSL3, IL36R, S100Z, FGA, GAST, VIPR1, TNFSF13B, VIPR2, DEFB126, GDF7, AREG, SEMA3A, GHSR, TSHR, TUBB3, IFNA17, CACYBP, DEFB124, MIF, SH2D1A, CXCR5, SEMA3G, CD40LG, DEFB119, FGFR4, IL1A, INHBA, RAF1, TGFA, IRF9, DEFA1B, INHBE, GUCA2A, REG3G, RLN3, FABP6, DCK, IGF1, PIK3CD, RBP5, MPL, NR5A1, TNFRSF12A, IGH, IL17B, BDNF, DEFB114, IL4, S1PR1, DUOX1, TNFSF10, ABCC4, IKBKB, IFNW1, FGF16, NR2E3, LTF, TNFSF13, PSME2, IL17RC, TGFB2, SLC22A17, GALR3, IL17RB, TAPBPL, CSH2, IFNA5, LACRT, RXFP1, IFNAR2, CLEC4M, TRIM22, SEMA5A, CXCL8, PIK3R1, FGFR1, TIE1, BRAF, PRTN3, TMSB15B, S100A10, NR3C2, IFNG, HRG, CGB7, KIR2DL2, NCK1, HLA-DRB1, PROK2, PLXNA3, UBR1, CBLB, RSAD2, IL33, DEFB127, RAET1L, FSHR, S100A6, S100A16, CDNF, GBP2, PTPN11, CLDN4, PTPN6, PPP3R2, PYY, HDAC1, OBP2A, TNFRSF11B, BPIFB3, CSH1, TNFRSF18, NTS, ACKR3, FGF14, NOX4, R3HDML, IL32, PRLHR, FGF20, AZGP1, TNFRSF14, IL17C, IL31RA, DEFB106A, DEFB128, ACTG1, GPER1, CBL, INSL6, IFI30, SLC11A1, TAP2, DEFB135, TLR1, PTGFR, BPIFB2, TNC, CLCF1, CCL22, ACVR2A, ISG20L2, LCN6, ACKR1, MMP9, ACVR2B, BCL3, CCL18, BECN1, BPIFA2, RHOA, NFATC1, GHR, JUN, STC1, IL3RA, SDC3, SLIT1, CCR10, DEFA1, LOC102723407, CSF3R, IL38, PIK3CG, GNRH1, JAK1, FGF13, SSTR2, AGRP, LCN15, CD209, CXCL14, NFYB, NDRG1, PTH1R, RAC1, CETP, RXRB, BACH2, ACVR1C, HNF4A, PRF1, IL21R, TCF7L2, IFNK, MAPT, TFR2, LIMS1, FCGR2B, CD40, SERPIND1, IL12RB2, GPR33, ANGPTL5, ITGAL, DLL4, VDR, NCR3, CD14, PAEP, RFXANK, LCN8, GRAP2, GPR17, IL11RA, PPP3CA, IGL, HTN3, PSMC1, TLR4, MAP3K8, SLC10A2, F2RL1, PTN, SECTM1, IDO1, IL17D, WFIKKN1, LRP1, SPINK5, CALCB, TLR8, LCN10, RLN1, INHBB, FGF7, ITK, PAK5, SAA1, FCGR3B, ANGPTL7, INSR, RAC3, BMPR2, LCNL1, PSMD14, IFNA6, PNOC, HBEGF, RELB, AGT, BMP8B, LCN1, TEC, AGTR2, TGFB1, BMP2, CORT, LAT, F2R, LYN, ADM, CRLF2, CRLF3, HLA-DOA, NCR2, ADRB1, GCG, TAC1, CSF1R, CHP1, DEFB105A, DEFB123, CXCL3, GDF10, APLN, EPPIN, S100A13, FPR2, CSF1, IL20, NR1H2, RBP1, IFNA21, RBP4, IL16, NPY, LALBA, NFYC, OSGIN1, FCN2, HFE, BMP7, LEFTY2, SLIT2, ARRB1, PSMD2, MIA, ELANE, TNFRSF10D, LTBP4, ROBO3, TNFRSF1A, HLA-A, INPP5D, HLA-DQA2, PRDX1, SOCS1, ULBP3, BTC, CD3E, ARAF, THRB, HLA-B, PMCH, CD81, NPPB, OSM, PROC, IL36RN, IFNL1, GALP, IL13RA1, PSME3, PRLR, GDF9, IFNB1, DEFB118, NR0B2, IFNA4, SPAG11A, GRB2, TNFSF14, GDF6, DCD, CD48, LTBP3, ADAR, IRF7, CAMP, IFNGR1, NR2C1, CD74, CMTM8, LTA, CHGA, IFNE, HLA-G, NGFR, CALCRL, NR2C2, PTGER3, KIR3DL3, PSMC5, PGLYRP4, AZU1, KNG1, XCR1, CXCR3, PSME1, OSTN, DEFB129, CTSG, IFNA16, CD8B, TG, IFITM1, MBL2, NOS1, TAFA4, SCGB3A1, LILRB3, MSTN, GDF3, HLA-E, IGF2, APOH, CGB2, PRKCG, FABP7, UTS2B, PLXNA1, CSF2, MCHR2, GRP, MUC5AC, UTS2, EREG, IGK, LBP, RBP7, FGF12, ECPAS, BMP15, NPFF, NR4A1, IL34, PIK3R2, CD1C, JAK2, SEMA4G, FGF6, S100A7, HSPA5, ADIPOR2, PRDX2, IFNA1, PCSK2, BTK, TANK, FGFR2, MSR1, PTGDS, PDGFRA, RFXAP, KIR3DL1, IL19, HTR1A, NR1I2, CASP3, GKN1, MASP1, AHNAK, KIR2DS3, IL10RB, CCL21, TRAF3, NRG3, DEFB4A, CDK4, DHX58, CYSLTR2, HSPA8, PDCD1, PTHLH, IRF1, NFATC2, PTH2R, NR3C1, KIR2DL3, IL36A, HSPA2, AKT3, CXCR6, VEGFA, CMKLR1, ADIPOR1, IL4R, ADM2, GPI, ACKR4, CCN2, RETN, CTLA4, OXT, NOX1, LMBR1L, DES, SEMA3E, TNFRSF25, KITLG, CMTM4, LEPR, IL9R, MANF, OAS1, UCN2, TNFSF18, CTSB, CHP2, SEMA3F, IL33R, HCK, NRP1, SEMA6A, TRPC4AP, PTH2, ESM1, TNFRSF6B, IL2, NEO1, GMFB, PSMD1, MR1, CTSE, PLXNC1, NUDT6, NFATC3, CELA1, LGR5, FSHB, NMB, CCL16, TNFRSF1B, NR1D2, SEMA6C, TNFRSF8, PSMD13, FCGRT, S100A2, TK2, CLEC11A, IL7R, NDP, FAM3B, ISG20, CCL15, EGFR, CSHL1, CCL25, ECD, BPI, CX3CR1, ACVR1B, PLAU, NRP2, DEFB125, AKT1, LHB, EPO, LCK, CCL3L3, NOX5, SST, IL9, BMP5, IFNLR1, QRFP, S100G, DEFB112, CALCR, CCR9, THRA, MTNR1B, CD79B, LGMN, CCK, KIR2DS1, PIK3CA, TNF, IKBKE, HTR3D, FGF2, HLA-DMB, PGR, BPIFB6, CCL17, ARG2, GMFG, ANGPTL1, SEMA4C, LTB, CRIPTO, FGF4, JAG1, RARA, CIITA, CCL5, GHRH, IL12RB1, ANGPTL2, MAP3K14, EDNRB, FLT4, TMSB4X, GFAP, TSLP, OGFR, MC4R, CD8A, EDN1, CRH, MYDGF, IL20RA, CMA1, GZMB, LTBR, CAT, MAPK3, DEFB105B, SP1, OPRM1, GDF2, CDH1, HTR3E, HSPA4, GHRL, SAA2, HLA-DRB5, DEFB134, HTN1, CD22, FGF21, RAET1G, GH2, SSTR5, ICAM2, IRF5, TNFRSF21, CCL4, CD72, PTGDR, HLA-DQB1, SHC3, IL6ST, CMTM3, DUOX2, BPHL, PPP3CB, CGB1, AP3B1, C5AR2, IL24, HTR3C, ESRRB, PTK2B, ROBO2, PAK1, PLXNB2, OPRD1, NEDD4, FGF23, ERAP2, NPR1, CCL20, MARCO, KIR2DL4, EBI3, CD3D, AMHR2, PTX3, PSMD5, ESRRG, FGF17, SOS2, HLA-DMA, CCL3, AKT2, OSMR, DEFB130A, PPARD, ADRB2, PAK4, FYN, SHC2, BID, NR2F2, MMP12, IL18RAP, ANXA6, CCR1, EPOR, CR2, FAS, NFYA, HSPA1A, LTB4R, CRHR1, GIPR, LTBP1, GDF5, ELN, PF4V1, CNTF, TNFRSF17, NR6A1, PPBP, ZC3HAV1, DEFB116, FGFRL1, CCL23, PGLYRP2, SEMA3C, TMPRSS6, PTGDR2, KLRC1, S100P, SEMA6B, PPP3R1, DMBT1, S100B, IL3, IL2RB, C5AR1, HRAS, CHIT1, TACR1, PLA2G2A, CYBB, IL17A, AGTR1, TMSB15A, STC2, HSPA1B, UNC93B1, NENF, MC1R, ADCYAP1R1, MUC4, CCL4L2, MAPK8, IL18, SH3BP2, TYROBP, TCHHL1, IL22RA1, GDF1, RARB, RASGRP1, FGF19, FLT1, KCNH2, CXCL1, TNFSF11, TSHB, FABP4, NRG4, DEFB113, IL2RA, ISG15, AGER, ADA2, RNASEL, FABP2, ALB, CNTFR, PSMD3, MALT1, CCRL2, ULBP2, SEMG2, RARG, SERPINA3, IL17RE, BPIFA3, RFX5, STING1, TRH, PSMC4, C8G, CRIM1, PTAFR, CCL26, KIR3DL2, ELAVL1, UCN, PGC, MICB, CD19, MAVS, BMPR1A, PLXNB3, TNFSF8, S100A11, SEPTIN7, FCER1G, C3, IL17RA, PLAAT4, EDN3, CCR7, PPY, DAXX, PROK1, NRG2, RASGRP3, NRG1, VTN, S1PR2, IL27RA, FAM3C, IFNA14, DEFB130B, TFRC, CCL2, CXCL2, NPPC, CCL8, HLA-DOB, DEFB103B, SCT, CCL7, GDF15, PIK3R3, IL13, SPP1, RIGI, IL6, IL20RB, ADIPOQ, PLXND1, CCN3, ENDOU, DEFA4, INS-IGF2, DEFB104B, KLKB1, CXCL13, ZAP70, VEGFD, HSPA1L, TRHR, LTBP2, HMGB1, TPM2, NPPA, SKIC2, ERAP1, NOX3, LCN2, CD3G, GIP, PSMD7, EPGN, DEFB108B, TNFRSF10A, DEFB131A, SSTR1, LYZ, GPHA2, HLA-DPB1, DEFB136, SDC4, NR1H4, GDF11, TAFA2, DEFB107B, GNLY, BPIFB4, PSMD4, GNRH2, PPP3CC, OXTR, LCN9, RNASE2, NFKB1, MCHR1, HLA-DRA, SOD1, FLT3, LGR4, DEFB106B, TNFRSF10B, ACVRL1, MX1, PDK1, CER1, CHUK, PAK2, HSP90AB1, CD1E, PLTP, NR2E1, PTGER1, PPIA, TLR7, RNASE7, PPARG, DEFB131B, IL5, NR5A2, ADRM1, IFNL3, BPIFA1, MASP2, RXRG, TNFRSF13C, C5, CCR8, DEFA5, PTGS2, VCAM1, AQP9, S100A5, TGFBR1, CCR5, CXCL11, PDGFC, PGRMC2, PLXNB1, STAT3, SEMA4A, RAC2, CD1B, VAV1, KRAS, NRTN, APOM, TNFRSF19, AEN, FGF11, HLA-C, IFNA10, STAB2, PSMD10, ICOS, SH2D1B, DEFB1, EDN2, RXFP3, NOD2, BST2, IL12A, OPRK1, PSMC2, CMTM1, BMPR1B, CSPG5, PDF, IAPP, PENK, KLRK1, SRC, RELA, NCR1, IRF3, CD320, PDGFRB, IREB2, VAV2, GREM2, NOD1, TYK2, CSK, NPR3, APOBEC3G, MDK, SDC1, SEMA3B, HSP90AA1, ICAM1, IL23R, PPP4C, CXCR4, SLC29A3, WFDC2, NRAS, NFAT5, CCL27, PROCR, S100A3, TMSB10, BMP3, KDR, PAK3, VEGFC, KLRC4, UMODL1, SORT1, GNAI1, MET, SFTPD, PLAUR, BMP4, NR1H3, ZC3HAV1L, AVPR1A, CSRP1, DEFB132, AIMP1, TAPBP, IL10RA, RXRA, IL1B, NR4A3, HCST, S100A8, LECT2, CMTM6, GH1, NTF4, MTNR1A, NAMPT, PLSCR1, IL13RA2, SDC2, AVPR2, APOD, TNFAIP3, CXCL5, IL7, LEP, CD4, AMELX, TNFSF15, PPARA, TAP1, IFNA8, CGA, IL17F, PGLYRP3, CCL24, MC3R, ACKR2, JAG2, SOS1, CD70, BMP1, SFTPA1, GLP2R, BLNK, TXLNA, HJV, CCN1, SEMA4B, IL31, CKLF, PLCG1, APOBEC3C, INSL4, PML, RABEP1, HLA-DPA1, SEMG1, PI15, KIR2DL5A, FPR1, GDNF, TMSB4Y, LGR6, KLRD1, FASLG, CCL4L1, MAPK14, TAFA1, DEFB103A, CGB3, CRABP2, IL1R2, CGB8, RAET1E, IL6R, LEAP2, TYMP, TNFRSF9, HSPA6, FABP3, TNFRSF11A, DDX17, RLN2, FABP5, FABP12, TNFSF12, PRL, INHBC, NGF, TAFA3, IFIH1, PTPRC, PDGFRL, TOR2A, CTSL, TNFRSF10C, NTF3, IL25, OGN, NR0B1, PLCG2, SEMA4F, CST4, PF4, VEGFB, CCL19, KIR2DS5, OLR1, FGR, PRKCB, IL26, ORM1, NLRX1, IFNA7, CX3CL1, DEFB4B, TGFBR3, HLA-DRB3, CMTM5, SLURP1, PSMD11, INS, CXCL16, GSK3B, HLA-F, FGF18, CD1D, FGF5, PSMD8, ITGB2, AMBN, B2M, TRIM5, CCL3L1, VAV3, INHA, FGF1, CGB5, APLNR, SEMA5B, CCR6, CCR3, FAM3D, HTR3B, COLEC12, IL23A, XCL2, ANOS1, IL1RN, ESR2, OASL, ILK, BPIFC, BPIFB1, HNF4G, OPRL1, FLT3LG, TKFC, PSMC6, CCL13, CANX, IL15, BMP10, CD247, CXCL10, THBS1, SHC1, APOBEC3H, GPR32, BMP6, RORA, CCL1, IL11, ARTN, LIFR, RABEP2, RORC, DEFA6, CXCL6, PTGER4, CXCL9, UBXN1, TGFBR2, IFNGR2, PTK2, CRP, PLXNA4, SEMA4D, NR1D1, HDGFL3, GAL, GRN, CARD11, FURIN, FABP9, CTSS, APOBEC3A, IL22, A2M, IL21, S100A14, NR4A2, IFNL2, LEFTY1, ACO1, BMP8A, AR, SEMA7A, CCL14, CYSLTR1, S100A9, DEFB110, TAFA5, CSF2RA, CCL11, SHC4, NFKBIA, LMBR1, S100A1, SFTPA2, CD1A, PDGFD, LPA, ENG, BRD8, TNFRSF13B, CMTM7, GNRHR, TGFB3, TBK1, FGF3
Column: 41598_2025_93010_MOESM10_ESM.xls-GeneList-The_detailed_information_of_immune_related_genes

Genes (11): SOCS3, PLSCR1, FCER1G, C3AR1, RETN, IL18RAP, IL18R1, HGF, SORT1, MMP9, IL1R1
Column: 41598_2025_93010_MOESM11_ESM.docx-0-IL1R2

Genes (11): TLR1, MAPK14, TNFSF13B, IFNGR1, JAK2, TLR8, NEDD4, IL4R, IL1RAP, FPR2, CCR1
Column: 41598_2025_93010_MOESM11_ESM.docx-0-PROK2

Genes (11): NAMPT, CYBB, SOS2, PLXNC1, AQP9, TBK1, PDGFC, CHUK, IL1B, TGFBR1, APOBEC3A
Column: 41598_2025_93010_MOESM11_ESM.docx-0-IFNAR1

Genes (11): HCK, PIK3CA, FGR, CMTM6, HSPA1B, SLC11A1, ACVR1B, NFKBIZ, NFKBIA, PIK3CB, IL10
Column: 41598_2025_93010_MOESM11_ESM.docx-0-GMFG

Genes (11): IL18, CMTM1, FPR1, VAV3, CKLF, TANK, IFNGR2, CSF2RA, CXCR1, IL10RB, CXCL16
Column: 41598_2025_93010_MOESM11_ESM.docx-0-C5AR1

Genes (8): MAP3K8, VIM, STAT3, BTK, IGF1R, SYK, IL32, BCL10
Column: 41598_2025_93010_MOESM11_ESM.docx-0-HSPA1A

Genes (11): FOS, PPP3CA, CSF2RB, SEMA4A, LTB4R, LYN, PIK3CG, KRAS, CMTM4, BCL3, MR1
Column: 41598_2025_93010_MOESM11_ESM.docx-0-IFNAR2

Genes (6): MAPK1, TGFB1, CRLF3, VAV1, NFKB1, IL12RB1
Column: 41598_2025_93010_MOESM11_ESM.docx-0-TRBV7-7

Genes (6): IL21R, ILK, GRB2, B2M, NFAT5, NCR3
Column: 41598_2025_93010_MOESM11_ESM.docx-0-NFAT5

Paper: PMC11894075
